Gene lists read by software from the paper's tables and supplementary files (Rummagene). Names were converted to human gene symbols, whatever the organism studied; row order is not kept.

Genes (11): CD14, CD19, CD34, CD4, CD5, FCGR3B, IL3RA, IL7R, KLRB1, PTGDR2, PTPRC
Column: v1.xml-Table_S3-Antibody

Paper: PMC6744282
